Paper: PMC11882755
Gene lists read by software from the paper's tables and supplementary files (Rummagene). Names were converted to human gene symbols, whatever the organism studied; row order is not kept.

Column: CRJ-19-e70057-s001.docx-0-Method1
Genes (46): C3, CBR3, CHGA, CLEC5A, CREB3L1, CSTA, CTSE, DAPL1, FGG, FXYD2, GBP2, GBP3, GPR183, KCNH8, KIF1C, LAPTM5, LGI2, LIPT1, LY96, MAGEL2, MICA, MTHFD2, NKX2-5, NSG1, ODC1, PCOLCE2, PCSK1N, POT1, PPP4R1, PRPH, PSAT1, PZP, RBP4, SAMSN1, SERPING1, SERPINI1, SLC24A3, SLC7A11, SNX7, SPP1, SULT1B1, THBS2, TMEM45B, TNFAIP2, UCHL1, ZNF205

Column: CRJ-19-e70057-s001.docx-0-Method2
Genes (132): AACS, ACAT1, ACP6, ADCYAP1, AKAP12, ARHGAP29, ARHGEF6, ASCL2, AZGP1, B4GALT4, BDH1, BIRC3, C1GALT1, C3AR1, CAB39L, CAPN6, CAPN7, CCDC86, CCNJL, CCR1, CD14, CDK2AP2, CDK8, CDR2L, CLIC4, COQ3, CRNKL1, CRP, CSTA, CTSV, CYP2U1, DCX, DDB2, DDX25, DGKD, DMTN, EAF2, EDIL3, EIF2B3, ELOVL6, ESM1, ETFDH, EXTL2, F12, FANCG, GAD1, GCNT1, GMNN, GNL3, GNPDA1, GPKOW, GPX7, GRAMD1B, HMGN5, HNRNPH1, HRAS, HSPBAP1, IL18BP, ITPR3, KCNAB2, KCNJ15, KCNJ6, KIF1C, KLF4, LIN7B, LTF, MAK16, MBNL3, MCOLN3, MDFIC, MMACHC, MMP14, MORC4, MRPL17, MS4A6A, MSN, NAA35, NAALAD2, NEU1, NFX1, NINJ1, NUDT15, OPA1, OSTM1, PCDH9, PCIF1, PDIA5, PER1, PHGDH, PITPNM1, PLAAT3, PLEKHO2, PON1, PPID, PPM1E, PRIM2, PTGER4, QPRT, RASGRF1, RGS17, RIOK2, ROR2, RRAGD, SACS, SCRN3, SEMA5A, SLC25A17, SLC31A2, SLC38A1, SLC38A12, SMARCD3, SOX4, SOX9, SRGN, TCN1, TERF2, TIMM10, TLE4, TMEM135, TMEM38B, TOMM20, TPK1, TSN, TST, TUBGCP5, UBE2D4, WASF3, ZFP36L2, ZNF10, ZNF136, ZNF226, ZNF576

Column: CRJ-19-e70057-s001.docx-0-Method3
Genes (12): ARL1, ATP6V1B2, DDX23, ENOPH1, ERBB2, GMNN, IL20RA, MRPL33, NAXD, PHGDH, PNISR, SUCO

Column: CRJ-19-e70057-s001.docx-3-Gene
Genes (6): AACS, CCR1, ITPR3, OPA1, RGS17, TUBGCP5
